Paper: PMC13630745
Source: Rummagene, which extracts columns of genes from supplementary tables. Genes are given as human symbols even where the study used another organism, and not in the table's order.

Column: Table1.xlsx-venn-Gene_Name; Table2.xlsx-volcano-Gene_Name; Table3.xlsx-volcano-Gene_Name; Table4.xlsx-volcano-Gene_Name; Table5.xlsx-volcano-Gene_Name
Genes (2234): A1BG, A2M, A2ML1, A4GALT, ABAT, ABCE1, ABCF1, ABI1, ABL1, ABR, ABRACL, ACAA1, ACAA2, ACAP1, ACAP2, ACAT1, ACAT2, ACIN1, ACLY, ACO1, ACO2, ACP1, ACP5, ACSL1, ACSL4, ACSL5, ACTB, ACTBL2, ACTL6A, ACTN1, ACTN4, ACTR10, ACTR1A, ACTR1B, ACTR2, ACTR3, ADA2, ADAM10, ADAM15, ADAMDEC1, ADAMTS10, ADAMTS5, ADAMTSL4, ADAR, ADD1, ADD2, ADD3, ADGRE5, ADH1B, ADH4, ADIPOQ, ADSL, AEBP1, AFM, AGAP2, AGO2, AGPS, AGRN, AGT, AHCY, AHCYL2, AHNAK, AHSG, AIDA, AIMP1, AIMP2, AK1, AK4, AKAP13, AKR1A1, AKR7A2, ALB, ALDH16A1, ALDH1A1, ALDH1B1, ALDH2, ALDH9A1, ALDOA, ALDOB, ALLC, ALOX12B, ALOX5AP, ALOXE3, ALYREF, AMBP, AMPD3, AMY1B, ANG, ANGPT1, ANGPTL2, ANGPTL3, ANGPTL4, ANGPTL6, ANGPTL8, ANK1, ANOS1, ANP32A, ANP32B, ANP32E, ANPEP, ANTXR1, ANTXR2, ANXA1, ANXA11, ANXA2, ANXA3, ANXA4, ANXA5, ANXA6, ANXA7, AP2A1, AP2B1, AP2M1, AP3B1, AP3D1, APBB1IP, APCS, APEX1, API5, APLP2, APMAP, APOA1, APOA2, APOA4, APOA5, APOB, APOC1, APOC2, APOC3, APOC4, APOD, APOE, APOF, APOH, APOL1, APOL3, APOM, APP, APRT, AQR, ARAP1, ARCN1, ARF3, ARF4, ARF5, ARF6, ARFGEF2, ARFIP1, ARG1, ARHGAP15, ARHGAP18, ARHGAP25, ARHGAP26, ARHGAP27, ARHGAP30, ARHGAP4, ARHGAP45, ARHGAP6, ARHGAP9, ARHGDIA, ARHGDIB, ARHGEF1, ARHGEF2, ARHGEF6, ARHGEF7, ARID2, ARIH2, ARL6IP5, ARL8B, ARMH4, ARPC1B, ARPC2, ARPC3, ARPC4, ARPC5, ARRB1, ARRB2, ASAH1, ASAP1, ASAP2, ASCC2, ASGR2, ASL, ASPH, ASPN, ASS1, ATE1, ATF6B, ATG3, ATL3, ATOX1, ATP1A1, ATP2A3, ATP2B1, ATP2C1, ATP5F1A, ATP5F1B, ATP5PO, ATP6AP2, ATP6V0D1, ATP6V1A, ATP6V1B2, ATP6V1C1, ATP6V1D, ATP6V1E1, ATP6V1G1, ATP6V1H, ATRN, AZGP1, AZU1, B2M, B3GALT6, B4GALT1, BABAM2, BAG1, BANF1, BASP1, BAZ1B, BCAP31, BCHE, BCLAF1, BDNF, BGN, BID, BIN1, BIN2, BLMH, BLOC1S2, BLVRA, BLVRB, BMP1, BMX, BNC2, BOLA2B, BPGM, BPI, BPIFA1, BPIFA2, BPIFB1, BRI3BP, BRK1, BROX, BTD, BTF3, BTF3L4, BTK, BUB3, BZW1, BZW2, C1QA, C1QB, C1QC, C1QTNF3, C1R, C1RL, C1S, C2, C2CD2L, C3, C4A, C4BPA, C4BPB, C4B_2, C5, C6, C7, C7orf25, C8A, C8B, C8G, C9, CA1, CA4, CACNA1G, CACYBP, CALD1, CALM1, CALML3, CALML5, CALR, CAMK2B, CAMK2D, CAMP, CAND1, CANX, CAP1, CAPG, CAPN1, CAPN2, CAPN7, CAPNS1, CAPZA1, CAPZA2, CAPZB, CARD9, CARHSP1, CARS1, CASP14, CAST, CAT, CAVIN2, CBFB, CBL, CBR1, CBX3, CBX5, CCAR1, CCDC110, CCDC22, CCDC25, CCDC40, CCDC88A, CCDC9, CCDC93, CCL14, CCL16, CCL17, CCL18, CCL21, CCL24, CCL5, CCN2, CCN5, CCNT1, CCR9, CCT2, CCT3, CCT4, CCT5, CCT6A, CCT6B, CCT7, CCT8, CD14, CD177, CD2AP, CD53, CD55, CD59, CD5L, CD63, CD8A, CD9, CD99, CDA, CDC37, CDC40, CDC42, CDC42BPB, CDC5L, CDH1, CDH2, CDK11B, CDK12, CDK5RAP3, CDKL3, CDON, CDSN, CEACAM1, CEACAM6, CEACAM8, CEBPB, CELSR2, CEMIP, CES4A, CETP, CFAP184, CFB, CFD, CFH, CFHR1, CFHR2, CFHR3, CFHR4, CFHR5, CFI, CFL1, CFL2, CFP, CHAD, CHD7, CHGA, CHGB, CHI3L1, CHID1, CHMP1B, CHMP2A, CHMP4B, CHRD, CHRDL1, CHRDL2, CHST13, CHST14, CILP, CIRBP, CISD2, CKAP4, CKAP5, CKM, CLASP1, CLASP2, CLC, CLEC11A, CLEC3B, CLIC1, CLIC4, CLINT1, CLSTN1, CLTC, CLU, CMAS, CMC1, CMPK1, CNBP, CNDP1, CNDP2, CNKSR3, CNN2, CNOT1, CNP, CNPY3, COCH, COL12A1, COL14A1, COL18A1, COL1A1, COL1A2, COL3A1, COL5A3, COL6A1, COL6A2, COL6A3, COLEC10, COLEC11, COMMD9, COMP, COPA, COPB2, COPE, COQ8A, CORO1A, CORO1B, CORO1C, CORO7, COX4I1, CP, CPA4, CPB2, CPN1, CPN2, CPNE1, CPNE3, CPPED1, CPS1, CPSF6, CPSF7, CPVL, CPXM1, CR1, CREB1, CRIP1, CRIP2, CRISPLD1, CRISPLD2, CRP, CRTAC1, CRYAB, CRYZ, CS, CSK, CSNK1A1, CSNK2A1, CSRP1, CSRP3, CST3, CST4, CST6, CSTA, CSTB, CSTF2, CTHRC1, CTPS1, CTPS2, CTRB2, CTSA, CTSB, CTSC, CTSD, CTSG, CTSH, CTSL, CTSS, CTSV, CTSW, CTTN, CUL3, CUL5, CUX1, CXCL12, CXCL2, CXCL5, CXorf38, CYB5R3, CYBA, CYBB, CYFIP1, CYFIP2, CYRIB, CYSTM1, CYTH1, DAB2, DAD1, DAPP1, DARS1, DAZAP1, DBN1, DBNL, DCAF7, DCD, DCN, DCTN4, DCXR, DDOST, DDT, DDX1, DDX17, DDX18, DDX19A, DDX23, DDX39A, DDX3X, DDX3Y, DDX42, DDX46, DDX5, DDX6, DECR1, DEF6, DEFA1B, DEFA3, DEFA5, DEK, DENR, DERA, DGKA, DGKD, DGKZ, DHODH, DHX15, DHX29, DHX8, DHX9, DIAPH1, DIAPH2, DIP2B, DIPK2A, DKC1, DKK1, DKK3, DLD, DMBT1, DMKN, DMTN, DNAJA1, DNAJA2, DNAJA4, DNAJB1, DNAJB11, DNAJC17, DNAJC3, DNAJC7, DNAJC8, DNAJC9, DNASE1L3, DNM1L, DNM2, DNM3, DNMT1, DOCK2, DOCK8, DOK1, DOK2, DOK3, DPT, DPYSL2, DR1, DRAP1, DRG1, DRG2, DSC1, DSC3, DSG1, DSP, DSTN, DTD1, DTX3L, DUSP22, DUSP23, DUSP3, DYNC1H1, DYNC1I2, DYNLL1, DYNLRB1, DYSF, EBI3, ECHDC2, ECHS1, ECM1, ECM2, ECRG4, EEF1B2, EEF1D, EEF1E1, EEF1G, EEF2, EEFSEC, EFEMP1, EFHD2, EFTUD2, EGFL6, EGLN1, EHD1, EHD3, EHD4, EIF1AX, EIF2A, EIF2AK2, EIF2B4, EIF2B5, EIF2S1, EIF2S2, EIF2S3, EIF3A, EIF3B, EIF3CL, EIF3D, EIF3E, EIF3F, EIF3G, EIF3H, EIF3I, EIF3J, EIF3K, EIF3L, EIF3M, EIF4A1, EIF4A3, EIF4B, EIF4E, EIF4G1, EIF4G2, EIF4H, EIF5, EIF5A, EIF5B, EIF6, ELANE, ELAVL1, ELMO1, ELN, EMILIN1, EMILIN2, EML4, ENO1, ENO2, ENO3, ENPP2, EPB41, EPB41L3, EPB42, EPPK1, EPRS1, EPS8L2, EPX, ERBIN, ERH, ERP29, ERP44, ESD, ESM1, ESYT1, ESYT2, ETF1, ETFB, EWSR1, EXOC1, EXOC2, EXOC3, EXOC4, EXOC5, EXOC6, EXOC7, EXOC8, EXT1, EYA4, EZR, F10, F11, F12, F13A1, F13B, F2, F5, F7, F8, F9, FABP1, FABP5, FADD, FAHD2A, FAM114A2, FAM120A, FAM180A, FAM20C, FAM3C, FARSA, FARSB, FASN, FASTKD5, FBL, FBLN1, FBLN5, FBLN7, FBN1, FBP1, FCER1G, FCGBP, FCGR3A, FCHO2, FCN1, FCN2, FCN3, FEN1, FERMT3, FES, FETUB, FGA, FGB, FGD3, FGFBP2, FGFR1, FGG, FGL1, FGL2, FGR, FHL1, FHL2, FHL3, FHOD1, FKBP1A, FKBP1B, FKBP3, FKBP5, FLG, FLG2, FLII, FLNA, FLNB, FLNC, FLOT1, FLOT2, FMNL1, FN1, FNBP1, FNBP1L, FOCAD, FRMD4B, FRZB, FSCN1, FST, FSTL1, FTH1, FTL, FUBP1, FUCA1, FUS, FUT8, FXR1, FYB1, FYCO1, G3BP1, G3BP2, G6PD, GAL, GAL3ST4, GALK1, GANAB, GAPDH, GAR1, GAS6, GAS7, GASK1B, GBA1, GBE1, GBF1, GC, GCA, GCC1, GDF15, GDI2, GEMIN4, GFRA1, GGA2, GGCT, GGH, GIMAP4, GIPC1, GIT2, GLB1, GLG1, GLIPR2, GLRX, GLRX3, GLTPD2, GLUD1, GLUL, GMFG, GMIP, GMPPB, GMPS, GNAI2, GNAI3, GNAS, GNB1, GNB2, GNG10, GNG12, GNG2, GNL1, GNLY, GNPTG, GNS, GOLGB1, GOT2, GP1BB, GP5, GPC1, GPLD1, GPNMB, GPR37, GPT, GPX1, GPX3, GPX4, GRAP2, GRB2, GRHPR, GRK2, GRK6, GRN, GSDMA, GSDMD, GSK3A, GSK3B, GSN, GSPT1, GSR, GSTK1, GSTM2, GSTM4, GSTO1, GSTP1, GTF2A1, GTF2F2, GTPBP1, GYG1, GYPA, GYS1, H1-0, H1-10, H1-2, H1-3, H1-4, H1-5, H2AC21, H2AC8, H2AZ1, H3-7, H3C12, H4C16, HABP2, HADHA, HADHB, HAGH, HAL, HAMP, HAO1, HBA2, HBB, HBD, HBG1, HBM, HCFC1, HCK, HCLS1, HDAC1, HDAC2, HDGF, HDLBP, HEBP1, HERC2, HEXB, HFE, HGF, HGFAC, HINT1, HK3, HLA-A, HLA-B, HLA-C, HMBOX1, HMBS, HMCN2, HMGA1, HMGB1, HMGB2, HMGB3, HMGCS2, HMGN1, HMGN2, HMGN5, HMOX1, HNRNPA0, HNRNPA1, HNRNPA2B1, HNRNPA3, HNRNPAB, HNRNPC, HNRNPD, HNRNPDL, HNRNPF, HNRNPH1, HNRNPH2, HNRNPH3, HNRNPK, HNRNPL, HNRNPLL, HNRNPM, HNRNPR, HNRNPU, HNRNPUL1, HNRNPUL2, HP, HP1BP3, HPCAL1, HPR, HPRT1, HPSE, HPX, HRC, HRG, HRNR, HS3ST3B1, HSD17B4, HSP90AA1, HSP90AB1, HSP90B1, HSPA1A, HSPA5, HSPA8, HSPA9, HSPB1, HSPD1, HSPG2, HTATIP2, HTRA1, HVCN1, HYAL1, HYAL3, HYOU1, IARS1, ICAM3, IDE, IDH1, IDH2, IFI16, IFI30, IFIT5, IFITM3, IGF1, IGF2, IGFALS, IGFBP1, IGFBP2, IGFBP3, IGFBP4, IGFBP5, IGFBP6, IGFBP7, IGLL1, IHH, IKBIP, IL16, IL1RN, IL7R, ILF2, ILF3, ILK, IMPACT, IMPDH1, IMPDH2, INF2, INHBB, INHBC, INHBE, INPP5D, INPPL1, INTS4, IPO7, IQGAP1, IQGAP2, IRAK4, ISOC1, IST1, ITGA2B, ITGA6, ITGAM, ITGB1, ITGB2, ITGB3, ITIH1, ITIH2, ITIH3, ITIH4, ITM2B, ITPA, JCHAIN, JUP, KARS1, KAT2A, KCNAB2, KDM5C, KHDRBS1, KHSRP, KIAA0513, KIF15, KIF2A, KIF5B, KLC1, KLK14, KLK7, KLKB1, KNG1, KPLCE, KPNA1, KPNB1, KPRP, KRAS, KRT1, KRT10, KRT13, KRT14, KRT16, KRT17, KRT19, KRT2, KRT23, KRT27, KRT3, KRT33A, KRT33B, KRT36, KRT4, KRT5, KRT6A, KRT6B, KRT6C, KRT7, KRT71, KRT77, KRT78, KRT80, KRT84, KRT86, KRT9, KRTAP9-1, KRTDAP, LACRT, LAG3, LALBA, LAMA4, LAMA5, LAMP1, LAMP2, LANCL1, LAP3, LARP1, LARS1, LASP1, LBP, LBR, LCAT, LCN1, LCN2, LCP1, LCP2, LDHA, LDHB, LECT2, LEFTY1, LEP, LFNG, LGALS1, LGALS3, LGALS3BP, LGALS7B, LGALS8, LGALSL, LGMN, LIMD2, LIMK2, LIMS1, LIPA, LIPC, LIPG, LMAN1, LMAN2, LMCD1, LMNA, LMNB1, LORICRIN, LOX, LOXL1, LPA, LPCAT2, LPIN2, LPL, LRATD1, LRG1, LRP1, LRRC47, LRRC59, LRRFIP1, LRRFIP2, LSM14A, LSM2, LSM3, LSM4, LSM6, LSM8, LSP1, LSR, LTBP1, LTBP2, LTF, LTN1, LUC7L2, LUC7L3, LUM, LY6G6F, LYN, LYPLA1, LYPLA2, LYPLAL1, LYST, LYZ, MACROH2A1, MAGED2, MAMDC2, MAN1A1, MAN2A1, MANF, MAP1S, MAP2K1, MAP2K2, MAP2K3, MAP3K2, MAP4, MAP4K4, MAPK1, MAPK14, MAPK3, MAPKAPK2, MAPKAPK3, MAPRE1, MAPRE2, MARCO, MARK2, MARK3, MARS1, MASP1, MASP2, MAT2B, MATN2, MATR3, MB, MBL2, MBNL1, MCM3, MCM5, MCTS1, MDH1, MDH2, ME2, MEFV, MELTF, MEMO1, MESD, METAP1, METAP2, METRNL, MFAP5, MFGE8, MGAT1, MGP, MGST1, MIA, MIA3, MICAL1, MICU1, MIF, MINPP1, MKI67, MLKL, MMP1, MMP14, MMP19, MMP3, MMP8, MMP9, MMRN1, MMRN2, MNAT1, MNDA, MOB1B, MOB3A, MOB3C, MPIG6B, MPO, MPP1, MPP7, MPST, MRE11, MRPL24, MSN, MST1, MT-CO2, MTA2, MTHFD1, MTHFS, MTPN, MTSS1, MTTP, MUC5B, MUCL1, MVP, MX1, MXRA5, MYCBP, MYH10, MYH11, MYH2, MYH7, MYH9, MYL1, MYL12B, MYL2, MYL3, MYL4, MYL6, MYL6B, MYL9, MYLK, MYLK4, MYO18A, MYO1F, MYO1G, MYO5A, MYO5B, MYO9B, MYOC, NAA10, NAA15, NAA50, NACA, NAGK, NAGLU, NAMPT, NANS, NAP1L1, NAP1L4, NAPA, NAPRT, NARS1, NAXD, NCCRP1, NCF1, NCF2, NCF4, NCK2, NCKAP1, NCKAP1L, NCKIPSD, NCOA5, NDNF, NEK7, NELL1, NEXN, NFKB1, NFKBIB, NHERF1, NIBAN1, NID1, NME1, NME2, NMT1, NNMT, NNT, NONO, NOP56, NOTCH3, NOTUM, NPEPPS, NPL, NPM1, NPNT, NRAS, NRGN, NRP1, NSF, NT5C, NT5C2, NT5C3A, NTS, NUCB1, NUCB2, NUCKS1, NUCLEOLIN, NUDC, NUDCD2, NUDT21, NUMB, NUP107, NVL, OAF, OAS3, OAT, OGFRL1, OGN, OIT3, OLA1, OLFM4, OLFML1, OLFML2A, OLFML3, ORM1, ORM2, OSBP, OSBPL8, OSTF1, OTUB1, OXSR1, P2RX1, P4HA1, P4HA2, P4HB, PA2G4, PABPC1, PABPC4, PABPN1, PACS1, PACSIN2, PADI1, PADI2, PADI4, PAFAH1B1, PAFAH1B2, PAK2, PAM, PAPLN, PAPSS1, PARK7, PARP14, PARP9, PARVB, PARVG, PBXIP1, PC, PCBP1, PCBP2, PCMT1, PCOLCE, PCOLCE2, PCSK6, PCSK9, PCYOX1, PCYT1A, PDAP1, PDCD10, PDCD4, PDCD6IP, PDGFA, PDGFB, PDGFC, PDGFD, PDIA3, PDIA4, PDIA5, PDIA6, PDLIM1, PDLIM5, PDLIM7, PDPK1, PDS5B, PEBP1, PEBP4, PELO, PEPD, PF4, PF4V1, PFKFB2, PFKL, PFKM, PFKP, PFN1, PGA4, PGAM1, PGD, PGK1, PGLS, PGLYRP1, PGLYRP2, PGM1, PHF14, PHGDH, PHLPP1, PHPT1, PI4KA, PICALM, PIGR, PIK3R1, PIN1, PIN4, PIP, PIP4K2A, PIP4K2B, PIP4K2C, PITHD1, PKLR, PKM, PKN1, PKP1, PKP2, PLA1A, PLA2G2A, PLA2G7, PLAT, PLBD1, PLCB2, PLCB3, PLCG2, PLEC, PLEK, PLEKHF2, PLEKHO2, PLG, PLIN1, PLIN3, PLIN4, PLOD1, PLP2, PLTP, PLVAP, PLXDC2, PLXNB1, PML, PMM2, PMPCB, PMVK, PNKP, PNN, PNP, PNPLA8, PNPT1, PODN, POF1B, PON1, PON3, POP1, POSTN, PPAT, PPBP, PPFIA1, PPIA, PPIB, PPIC, PPID, PPIP5K2, PPP1CA, PPP1CB, PPP1R11, PPP1R12A, PPP1R18, PPP1R2, PPP1R3A, PPP1R7, PPP2R1A, PPP2R5A, PPP2R5C, PPP2R5D, PPP4C, PRAM1, PRAP1, PRCP, PRDX1, PRDX2, PRDX3, PRDX4, PRDX5, PRDX6, PRELP, PREX1, PRG2, PRG3, PRG4, PRKACA, PRKACB, PRKAG1, PRKAR1A, PRKAR1B, PRKAR2A, PRKCA, PRKCB, PRKCD, PRKCSH, PRKDC, PRKG1, PRNP, PROC, PROS1, PROZ, PRPF19, PRPF40A, PRPF8, PRPS1, PRPSAP1, PRPSAP2, PRSS1, PRSS3, PRTN3, PSAP, PSAPL1, PSIP1, PSMA1, PSMA2, PSMA6, PSMA7, PSMB1, PSMB2, PSMB4, PSMB6, PSMC1, PSMC6, PSMD5, PSMD7, PSME1, PSME2, PSME4, PSPC1, PSTPIP1, PSTPIP2, PTBP1, PTBP3, PTEN, PTGDS, PTGES3, PTGFRN, PTK2, PTK2B, PTK7, PTP4A2, PTPN1, PTPN11, PTPN12, PTPN6, PTPRC, PTPRE, PTPRF, PTPRJ, PTX3, PUM3, PURA, PURB, PWP1, PXDN, PXK, PYGB, PYGL, PYM1, PZP, QARS1, QDPR, QPCT, QSOX1, RAB10, RAB11A, RAB11FIP1, RAB13, RAB14, RAB18, RAB1A, RAB1B, RAB21, RAB27A, RAB27B, RAB2A, RAB5A, RAB5B, RAB5C, RAB6A, RAB7A, RAB8A, RAB8B, RAC1, RAC2, RACK1, RALA, RALB, RALBP1, RALY, RAN, RANBP1, RANBP2, RAP1A, RAP1B, RARRES2, RARS1, RASA3, RASAL3, RASGRP2, RASSF2, RBBP4, RBM10, RBM12, RBM14, RBM15, RBM22, RBM25, RBM3, RBM39, RBM8A, RBMX, RBP4, RBP7, RBX1, RCC1, RCC2, RCSD1, RDX, RECK, RECQL, REG4, RELN, REPS2, RETN, RFLNB, RGPD3, RGS10, RGS14, RGS18, RHOA, RHOC, RHOG, RICTOR, RIGI, RILP, RIN3, RIOK3, RIPOR2, RNASE1, RNASE3, RNASE4, RNASE6, RNASE7, RNASEH2B, RNASEL, RNF125, RNF40, RNGTT, RNH1, RNPEP, RNPS1, RO60, ROCK1, ROCK2, RPAP3, RPL10, RPL10A, RPL11, RPL12, RPL13, RPL13A, RPL14, RPL15, RPL17, RPL18, RPL18A, RPL19, RPL21, RPL22, RPL23, RPL23A, RPL24, RPL26, RPL27, RPL27A, RPL28, RPL29, RPL3, RPL30, RPL31, RPL32, RPL34, RPL35, RPL35A, RPL36, RPL4, RPL5, RPL6, RPL7, RPL7A, RPL8, RPLP0, RPLP1, RPLP2, RPN1, RPN2, RPS10, RPS12, RPS13, RPS14, RPS15, RPS15A, RPS16, RPS17, RPS18, RPS19, RPS2, RPS20, RPS23, RPS25, RPS27A, RPS27L, RPS3, RPS3A, RPS4X, RPS5, RPS6, RPS6KA1, RPS6KA3, RPS6KA6, RPS7, RPS8, RPS9, RPSA, RRBP1, RRP1, RSU1, RTCB, RTF2, RTN3, RTN4, RTRAF, RUVBL1, RUVBL2, S100A10, S100A11, S100A12, S100A14, S100A16, S100A4, S100A6, S100A7, S100A8, S100A9, S100P, SAA1, SAA2, SAA4, SACM1L, SAFB2, SAMD9, SAMHD1, SAMSN1, SAR1A, SAR1B, SARNP, SARS1, SART1, SART3, SASH3, SBDS, SBSN, SCFD1, SCGB2A2, SCGB3A1, SCP2, SCPEP1, SCUBE1, SCUBE3, SCYL1, SCYL2, SDC4, SDCBP, SDF4, SDHA, SDHB, SDR9C7, SEC16A, SEC22B, SELENBP1, SELENOP, SELL, SEMA3B, SEMA3F, SEMG1, SEMG2, SEPTIN11, SEPTIN2, SEPTIN5, SEPTIN6, SEPTIN7, SEPTIN9, SERBP1, SERPINA1, SERPINA10, SERPINA11, SERPINA12, SERPINA3, SERPINA4, SERPINA5, SERPINA6, SERPINA7, SERPINB1, SERPINB12, SERPINB3, SERPINB6, SERPINB7, SERPINC1, SERPIND1, SERPINE1, SERPINE2, SERPINF1, SERPINF2, SERPING1, SET, SF1, SF3A1, SF3A3, SF3B1, SF3B2, SF3B4, SF3B6, SFPQ, SFRP2, SFRP4, SFTPA2, SFTPB, SFXN1, SH3BP1, SH3GL1, SH3GLB1, SH3KBP1, SHBG, SHOC2, SIPA1, SIRT3, SKAP2, SKP1, SLAIN2, SLC25A3, SLC25A5, SLC27A5, SLC2A1, SLC2A3, SLC39A10, SLC4A1, SLK, SLPI, SLTM, SLURP1, SMAD2, SMAP1, SMAP2, SMARCA2, SMARCA5, SMARCC1, SMARCC2, SMARCD2, SMARCE1, SMC1A, SMC3, SMCHD1, SMOC1, SMU1, SNAPIN, SNCA, SND1, SNED1, SNRNP200, SNRNP70, SNRPA, SNRPA1, SNRPB, SNRPB2, SNRPC, SNRPD1, SNRPD2, SNRPD3, SNRPE, SNRPF, SNU13, SNX1, SNX12, SNX18, SNX2, SNX27, SNX3, SNX5, SNX6, SNX9, SOD1, SOD2, SOD3, SORD, SOST, SPARC, SPARCL1, SPAST, SPINK5, SPOCK2, SPOCK3, SPON1, SPON2, SPP1, SPP2, SPRR1B, SPRR2D, SPRYD7, SPTA1, SPTAN1, SPTB, SPTBN1, SQOR, SRC, SRGAP2, SRGN, SRI, SRP14, SRP54, SRP68, SRP72, SRP9, SRPRA, SRPX, SRRM1, SRRM2, SRRT, SRSF1, SRSF10, SRSF2, SRSF3, SRSF4, SRSF5, SRSF6, SRSF7, SRSF9, SSB, SSBP1, SSC5D, SSRP1, ST3GAL6, ST6GAL1, ST6GALNAC6, ST8SIA4, STAB1, STAG1, STAT3, STAU1, STC1, STC2, STIM1, STIP1, STK10, STK24, STK26, STK38, STK39, STK4, STOM, STX11, STX7, STXBP2, STXBP3, STXBP5, SUB1, SUCLG1, SULF2, SULT1A1, SULT1A3, SULT1B1, SUN2, SUPT16H, SUPT5H, SVEP1, SVIL, SWAP70, SYCN, SYK, SYNCRIP, SYPL1, SYT11, SYTL1, SYTL4, TAC3, TAF15, TAGLN, TAGLN2, TALDO1, TAOK1, TAOK3, TARDBP, TARS1, TBC1D10C, TBC1D2, TBC1D23, TBCB, TBL1XR1, TBXAS1, TC2N, TCEA1, TCERG1, TCIRG1, TCN2, TCP1, TES, TF, TFAM, TFPI, TFRC, TGFB1, TGFB2, TGFBI, TGM1, TGM3, THBS1, THBS2, THBS3, THBS4, THG1L, THRAP3, THYN1, TIA1, TIAL1, TIAM1, TIMP1, TIMP2, TIMP3, TINAGL1, TIPE2, TJP2, TKFC, TKT, TLN1, TMA7, TMED10, TMED2, TMED8, TMED9, TMEM109, TMEM212, TMOD3, TMPO, TMSB4X, TNC, TNFAIP8, TNFRSF17, TNFSF13, TNNI1, TNNI2, TNNT1, TNS1, TNXB, TOMM34, TOP1, TOP2B, TOR1A, TOR1AIP1, TOR2A, TP53RK, TPI1, TPM3, TPM4, TPP1, TPP2, TPST1, TPT1, TRA2A, TRA2B, TREML1, TRIM25, TRIM33, TRIP12, TRPM2, TSC2, TSG101, TSKU, TSLIG3A, TSLIG3B, TSPO, TST, TTC16, TTC9C, TTK, TTN, TTR, TUBA1C, TUBA4A, TUBA8, TUBB, TUBB1, TUBB2A, TUBB3, TUBB4B, TUBB6, TUFM, TWF2, TXN, TYMP, U2AF1, U2AF2, UBA1, UBAC2, UBAP2L, UBASH3B, UBE2D3, UBE2H, UBE2I, UBE2L3, UBE2M, UBE2O, UBE3B, UBL5, UBN2, UBR2, UFD1, UFL1, UFM1, UGDH, UGP2, UNC13B, UNC13D, UNC45A, UQCRC1, UQCRC2, USP14, USP15, USP17L3, USP34, USP8, UXS1, VAPA, VARS1, VASP, VAT1, VAV1, VCAM1, VCAN, VCL, VCP, VDAC1, VEGFC, VEGFD, VIM, VIPAS39, VIT, VNN2, VPS13C, VPS25, VPS29, VPS33B, VPS35, VPS35L, VPS4A, VPS4B, VRK1, VTA1, VTN, VWF, WARS1, WAS, WASF2, WASHC1, WASHC2A, WASHC4, WASHC5, WDR1, WDR36, WDR37, WDR44, WDR75, WFDC12, WFDC5, WIPF1, WNK1, XPO6, XPO7, XRCC5, XRCC6, XRN2, YARS1, YBX1, YBX3, YOD1, YWHAB, YWHAE, YWHAG, YWHAH, YWHAQ, YWHAZ, ZC3H7B, ZC3HAV1, ZFAND1, ZFR, ZFTRAF1, ZG16, ZG16B, ZNF207, ZNF280D, ZNF550, ZNF91, ZWILCH, ZYX, ZZEF1

Column: Table1.xlsx-交集-Gene_Name
Genes (9): ACTR10, CMC1, DYNC1I2, MX1, PLOD1, RPL13A, SF3B1, SNRPC, TGFB2

Column: Table1.xlsx-并集-Gene_Name
Genes (918): A2ML1, A4GALT, ABCE1, ACAA2, ACAT1, ACIN1, ACLY, ACO2, ACSL5, ACTL6A, ACTN4, ACTR10, ACTR1A, ACTR1B, ADAM10, ADAM15, ADAMTS10, ADD2, ADGRE5, AEBP1, AGAP2, AGO2, AGPS, AGRN, AHCY, AHCYL2, AIDA, AIMP2, AKAP13, ALDH16A1, ALDH1B1, ALDH2, ALDH9A1, ALOX5AP, ALOXE3, AMY1B, ANGPTL4, ANGPTL8, ANP32E, ANPEP, ANTXR1, ANTXR2, ANXA11, ANXA4, ANXA5, ANXA7, AP2A1, AP2B1, AP3B1, AP3D1, APOF, APOL1, APOL3, AQR, ARAP1, ARHGAP27, ARHGAP6, ARHGDIA, ARHGDIB, ARHGEF7, ARL6IP5, ARL8B, ARMH4, ARPC2, ARPC4, ARRB1, ARRB2, ASAH1, ASCC2, ASGR2, ASL, ATE1, ATF6B, ATG3, ATL3, ATOX1, ATP1A1, ATP2A3, ATP2B1, ATP2C1, ATP5PO, ATP6V0D1, ATP6V1H, ATRN, AZU1, B3GALT6, B4GALT1, BASP1, BAZ1B, BCAP31, BCHE, BCLAF1, BDNF, BLOC1S2, BLVRA, BLVRB, BMP1, BMX, BOLA2B, BPGM, BPIFA1, BPIFA2, BPIFB1, BRI3BP, BTD, BTF3, BUB3, C1R, C2CD2L, C3, C4A, C4BPA, C4BPB, C4B_2, C6, C7, C7orf25, CA1, CA4, CALML3, CAMK2B, CAMK2D, CAMP, CANX, CAPG, CAPN1, CAPN2, CAPNS1, CAPZA2, CAPZB, CARD9, CARHSP1, CAVIN2, CBX5, CCAR1, CCDC40, CCDC88A, CCDC9, CCL16, CCL24, CCL5, CCNT1, CCR9, CCT5, CCT6B, CD177, CD2AP, CD53, CD55, CD63, CD8A, CDC40, CDC42BPB, CDH2, CDK11B, CDKL3, CEACAM1, CEACAM6, CEACAM8, CEBPB, CFD, CFHR2, CFHR5, CFL2, CFP, CHAD, CHD7, CHGB, CHI3L1, CHMP2A, CHRD, CHST13, CISD2, CKAP4, CLASP1, CLASP2, CLC, CLEC11A, CMAS, CMC1, CNDP1, CNKSR3, CNPY3, COL3A1, COL5A3, COL6A1, COL6A2, COL6A3, COMMD9, COPB2, COPE, CORO1B, CORO7, COX4I1, CPA4, CPNE1, CPPED1, CPSF6, CPSF7, CPVL, CPXM1, CREB1, CRISPLD1, CRYAB, CSNK2A1, CSRP3, CST4, CSTF2, CTPS2, CTRB2, CUL5, CUX1, CXorf38, CYBB, CYSTM1, CYTH1, DAB2, DAD1, DARS1, DBN1, DCAF7, DDOST, DDT, DDX1, DDX19A, DDX3Y, DECR1, DEF6, DEFA3, DGKA, DGKZ, DHX8, DIP2B, DKC1, DKK3, DLD, DMBT1, DNAJC17, DNM1L, DNM3, DNMT1, DOCK8, DPYSL2, DR1, DRG1, DTD1, DTX3L, DUSP22, DUSP3, DYNC1I2, DYNLRB1, EBI3, ECRG4, EEF1B2, EEF1E1, EEFSEC, EFHD2, EFTUD2, EGFL6, EIF2A, EIF2B5, EIF2S2, EIF3G, EIF3I, EIF3K, EIF3M, EIF4A3, EIF4H, EIF5B, EIF6, ELMO1, EMILIN2, EML4, ENPP2, EPB41L3, EPB42, EPPK1, EPS8L2, EPX, ERBIN, ERP29, ESM1, EXOC2, EXOC4, EXOC6, EYA4, F11, FABP1, FADD, FAHD2A, FAM120A, FAM20C, FASN, FASTKD5, FBP1, FCER1G, FCGR3A, FCN1, FCN2, FETUB, FGB, FGD3, FGFBP2, FGG, FGR, FHL3, FKBP1B, FKBP5, FLNC, FLOT1, FNBP1, FOCAD, FRMD4B, FST, FSTL1, FTH1, FTL, FUBP1, FUCA1, FXR1, FYCO1, GAL, GAL3ST4, GALK1, GAR1, GASK1B, GBA1, GBE1, GBF1, GCC1, GFRA1, GGA2, GIPC1, GIT2, GLB1, GLRX3, GLTPD2, GLUD1, GLUL, GMPPB, GMPS, GNAI3, GNAS, GNB1, GNG10, GNG12, GNG2, GNL1, GNLY, GOLGB1, GOT2, GP1BB, GPC1, GPR37, GPT, GRB2, GSDMD, GSK3A, GSK3B, GSPT1, GSR, GSTM2, GSTM4, GTF2A1, GTF2F2, GYG1, GYS1, H1-3, H2AZ1, HADHA, HAGH, HAO1, HBA2, HBB, HBM, HCFC1, HCK, HDAC1, HDAC2, HDGF, HEBP1, HERC2, HFE, HK3, HMCN2, HMGB1, HMGCS2, HMOX1, HNRNPA0, HNRNPF, HNRNPLL, HP1BP3, HPCAL1, HPR, HRC, HVCN1, HYAL3, ICAM3, IFI16, IFI30, IFIT5, IFITM3, IGFALS, IGFBP1, IGFBP2, IGFBP6, IHH, IL1RN, IMPACT, IMPDH1, IMPDH2, INPPL1, IPO7, IRAK4, ITGA2B, ITGA6, ITGB3, ITPA, KARS1, KCNAB2, KHDRBS1, KHSRP, KIAA0513, KLK14, KPNA1, KPNB1, KRT3, KRT33A, KRT33B, KRT36, KRT86, LALBA, LAMP1, LAMP2, LARP1, LECT2, LFNG, LIPA, LMAN1, LMCD1, LMNB1, LOX, LPCAT2, LPIN2, LPL, LRATD1, LRP1, LRRFIP1, LSM14A, LSM2, LSM3, LSM6, LSM8, LSP1, LSR, LTN1, LUC7L2, LUC7L3, LYPLAL1, LYST, MAMDC2, MAP2K1, MAP2K2, MAP4K4, MATN2, MATR3, MBNL1, MCM3, MDH1, ME2, MELTF, MEMO1, MESD, METAP1, MFGE8, MIA, MIA3, MICAL1, MICU1, MIF, MMP14, MMP3, MMP8, MNAT1, MOB3C, MRE11, MT-CO2, MTSS1, MTTP, MUC5B, MVP, MX1, MYL1, MYL2, MYL3, MYLK, MYO1G, MYO5A, MYO9B, MYOC, NAA10, NAA15, NAA50, NAGK, NAGLU, NAPRT, NAXD, NCK2, NCKIPSD, NDNF, NIBAN1, NME1, NMT1, NNMT, NNT, NOP56, NOTCH3, NOTUM, NPEPPS, NPL, NRGN, NT5C3A, NTS, NUCB2, NUCKS1, NUDC, NUDCD2, NVL, OAS3, OAT, OGFRL1, OGN, OLFML2A, OSBP, OSBPL8, OTUB1, P4HA1, PABPN1, PACS1, PADI1, PADI2, PAFAH1B1, PAFAH1B2, PAK2, PAPLN, PARP14, PARVG, PC, PDCD4, PDCD6IP, PDLIM5, PDS5B, PELO, PEPD, PFKFB2, PFKM, PFKP, PGA4, PGLYRP1, PHF14, PHGDH, PHLPP1, PIGR, PIK3R1, PIP4K2B, PITHD1, PKN1, PKP2, PLAT, PLBD1, PLCB2, PLEKHF2, PLIN4, PLOD1, PLVAP, PML, PMM2, PMPCB, PNKP, PNN, PNP, PNPLA8, PODN, POP1, PPAT, PPFIA1, PPIC, PPID, PPP1CB, PPP1R11, PPP1R18, PPP1R2, PPP1R3A, PPP1R7, PPP2R1A, PPP2R5A, PPP2R5D, PPP4C, PRAM1, PRCP, PRDX3, PRDX4, PRG2, PRG3, PRKACB, PRKAG1, PRKAR1B, PRKAR2A, PRKCB, PRKG1, PROS1, PRPF40A, PRPF8, PRPSAP2, PSAPL1, PSMA1, PSMA2, PSMA6, PSMA7, PSMB1, PSMB2, PSMB4, PSMB6, PSMC1, PSMC6, PSMD7, PSME1, PSPC1, PSTPIP1, PTBP3, PTGDS, PTGFRN, PTK2, PTK2B, PTK7, PTPN1, PTPRC, PTPRE, PTPRF, PTPRJ, PTX3, PUM3, PWP1, PXK, PYGL, PYM1, QDPR, QPCT, RAB10, RAB11FIP1, RAB13, RAB18, RAB1A, RAB2A, RAB5A, RAB5B, RAB6A, RALBP1, RANBP2, RASA3, RASAL3, RBBP4, RBM10, RBM12, RBM14, RBM15, RBM22, RBM25, RBM39, RBM8A, RBMX, RBP7, RBX1, RCC1, RECK, REPS2, RFLNB, RICTOR, RIGI, RIPOR2, RNASE1, RNASE3, RNASE6, RNASEH2B, RNASEL, RNPEP, RNPS1, RO60, RPL10A, RPL11, RPL13A, RPL17, RPL18A, RPL23, RPL23A, RPL26, RPL27, RPL27A, RPL30, RPL32, RPL34, RPL35, RPL35A, RPL36, RPLP1, RPN1, RPN2, RPS10, RPS12, RPS15, RPS23, RPS25, RPS6KA6, RRP1, RTF2, RTN3, RTN4, RUVBL1, RUVBL2, S100P, SAFB2, SAMD9, SAMSN1, SART1, SCGB3A1, SCP2, SCUBE1, SCUBE3, SCYL2, SDC4, SDHA, SDHB, SDR9C7, SEC16A, SEC22B, SELENOP, SEMA3F, SEMG1, SEMG2, SEPTIN11, SEPTIN2, SEPTIN5, SEPTIN6, SEPTIN9, SERPINA5, SERPINB6, SET, SF1, SF3A1, SF3B1, SFRP4, SFTPA2, SFXN1, SH3BP1, SH3GLB1, SHBG, SIRT3, SKP1, SLC27A5, SLC2A1, SLC2A3, SLC39A10, SLTM, SMAP1, SMAP2, SMARCA2, SMARCA5, SMARCC1, SMARCC2, SMARCD2, SMARCE1, SMC1A, SMCHD1, SMOC1, SMU1, SNAPIN, SNRNP200, SNRPC, SNRPD1, SNRPE, SNX27, SOD2, SPARCL1, SPAST, SPOCK2, SPOCK3, SPON1, SPP1, SPTA1, SQOR, SRC, SRGAP2, SRI, SRP68, SRP72, SRPX, SRRM1, SRRM2, SRSF10, SRSF3, SRSF4, SRSF5, SRSF6, SRSF9, SSBP1, SSRP1, ST8SIA4, STAT3, STAU1, STC1, STC2, STIM1, STK38, STK39, STX7, STXBP5, SULF2, SULT1A3, SUN2, SUPT16H, SUPT5H, SVIL, SWAP70, SYCN, SYPL1, SYT11, TAC3, TARDBP, TBC1D23, TBL1XR1, TBXAS1, TCEA1, TCIRG1, TFAM, TFRC, TGFB2, THBS3, THG1L, TIAL1, TIMP1, TJP2, TKFC, TMED2, TMED8, TMED9, TMEM109, TMOD3, TNNI1, TNNI2, TNNT1, TNS1, TOMM34, TOP1, TOR1A, TOR1AIP1, TOR2A, TP53RK, TPM3, TRA2A, TRA2B, TRIM25, TRIM33, TRIP12, TRPM2, TSC2, TSKU, TSLIG3B, TSPO, TST, TTC9C, TTK, TTN, TUBA1C, TUBA8, TUBB1, TUBB2A, TUBB6, UBAP2L, UBASH3B, UBE2H, UBE2L3, UBE2O, UFD1, UGDH, UGP2, UNC13D, UNC45A, UQCRC1, USP34, USP8, VAPA, VCAM1, VEGFD, VNN2, VPS13C, VPS33B, VPS35, VPS35L, VTA1, VWF, WASHC1, WASHC2A, WASHC4, WDR1, WDR37, WFDC5, XPO6, XPO7, XRCC5, YOD1, YWHAB, YWHAG, ZC3H7B, ZFR, ZFTRAF1, ZNF550, ZWILCH, ZZEF1
